Paper: PMC11678377
Source: Rummagene, which extracts columns of genes from supplementary tables. Genes are given as human symbols even where the study used another organism, and not in the table's order.

Column: medicina-60-02051.nxml-Table_2-Gene
Genes (8): CDH2, ACTA2, COL1A1, VIM, GAPDH, COL3A1, SLIT1, FN1
